Paper: PMC5987507
Source: Rummagene, which extracts columns of genes from supplementary tables. Genes are given as human symbols even where the study used another organism, and not in the table's order.

Column: CMJ-131-1342.nxml--Gene
Caption: candidate genes changed significantly upon LXA4 stimulation, compared with that of the LPS-treated group [**Table 1**]  The mRNA level changes of candidate genesIGFBP3ANGPTL4NDRG1LRP1PLIN2BLOC1S5CCDC180FSBPSCHIP1
Genes (9): ANGPTL4, LRP1, PLIN2, CCDC180, BLOC1S5, NDRG1, FSBP, SCHIP1, IGFBP3
